Paper: PMC12766830
Gene lists read by software from the paper's tables and supplementary files (Rummagene). Names were converted to human gene symbols, whatever the organism studied; row order is not kept.

Column: bmjsem-11-4.nxml-Table_1-Coach_C
Genes (5): C3 C2 C5 C4A C6
